Paper: PMC9822106 (part 153 of 178)
Source: Rummagene, which extracts columns of genes from supplementary tables. Genes are given as human symbols even where the study used another organism, and not in the table's order.

Column: pcbi.1010761.s009.xlsx-Fib_GEMs-V2242
Genes (18): NNT, DMXL1, PSME4, PNPLA6, MS4A7, RLF, THAP1, JADE2, TTLL3, MAST4, MTHFSD, VCL, MAPDA, RIC1, ZNF394, KHDC4, CD248, SLC60A2

Column: pcbi.1010761.s009.xlsx-Fib_GEMs-V2243
Genes (18): UBR1, FBXO42, CBX7, TTC38, CDCA7, CREB3L2, SERPING1, LARP4B, DCTN4, DSG3, STAT6, ZNF836, ZBTB2, SETD2, MEF2C, FBXO38, TFPI, AFF1

Column: pcbi.1010761.s009.xlsx-Fib_GEMs-V2244
Genes (16): DPY19L3, BMF, KDM5D, ATAD2B, FBXO33, ABCC10, SCO2, COXFA4L2, INPP4A, CXADR, GLMN, IGHMBP2, POLM, AP1M1, RORA, PIK3CA

Column: pcbi.1010761.s009.xlsx-Fib_GEMs-V2245
Genes (17): RABEP2, BROX, TUBB, TMEM62, ZFAND4, HVCN1, ECE1, ZNF597, GNL3L, CDH13, SMYD4, SBF2, SPATA20, NFKBIA, ELK4, IFFO1, PDPK1

Column: pcbi.1010761.s009.xlsx-Fib_GEMs-V2246
Genes (17): RCBTB1, PIGM, MID1IP1, NPRL2, PPIL2, ZNF28, XPO7, POC1B, LRRC58, EML2, ETNK1, TMEM267, NUMA1, IP6K1, ACSS2, CRTC2, CSAD

Column: pcbi.1010761.s009.xlsx-Fib_GEMs-V2247
Genes (17): LDLRAD4, SPG11, POC5, TENT4B, ABHD3, EZH1, AP1M1, AP1G1, APP, MGRN1, ARMC8, LACTB, CNPPD1, LAMB1, YY2, CLIC3, SECISBP2L

Column: pcbi.1010761.s009.xlsx-Fib_GEMs-V2248
Genes (17): ZNF28, METTL15, DIPK2A, CDKN2D, AP5M1, PMS1, UBE3D, ADGRL4, ARMCX3, SMARCA2, TRAF6, NPW, CREBBP, COL1A2, SLC27A3, IGFBP3, TUBD1

Column: pcbi.1010761.s009.xlsx-Fib_GEMs-V2249
Genes (14): SLC5A3, PCED1A, IP6K1, VPS26B, NEO1, RB1, RAD17, FMO4, H4C5, TYMP, ZNF385A, ARNT, POLR3E, PDPR

Column: pcbi.1010761.s009.xlsx-Fib_GEMs-V2250
Genes (17): PDE7A, NUAK2, ACADSB, PDE7B, PTHLH, NT5C2, SLC7A6OS, UBN2, RGS2, XAB2, NUP214, KRABD2, RP9, MARK2, UBOX5, MAPK8IP3, COL18A1

Column: pcbi.1010761.s009.xlsx-Fib_GEMs-V2251
Genes (18): ABCB7, GNA13, SEC24B, MAP4K2, ECD, CIC, USP9X, UBE2V1, KIAA0319L, USP35, APBB3, MED13, SGSM2, IER5L, CD248, C19orf38, WASHC2C, DXO

Column: pcbi.1010761.s009.xlsx-Fib_GEMs-V2252
Genes (16): PLCG2, PBX2, ITM2A, FAM8A1, PARP8, PPM1K, CPSF7, SRCAP, MSMP, PTPRE, TTC13, MEF2C, STAM2, HERC6, DUSP28, PHACTR4

Column: pcbi.1010761.s009.xlsx-Fib_GEMs-V2253
Genes (19): PRIMPOL, NOL9, INTS4, CRISPLD2, IFI44, AP4S1, CHI3L2, ZNF234, ZBTB35, PPOX, TUG1, U2AF1L4, PGAP6, PITPNM1, WWC3, SLC36A1, BPGM, DMTF1, EMSY

Column: pcbi.1010761.s009.xlsx-Fib_GEMs-V2254
Genes (18): SKI, PTAR1, TMEM192, ZNF225, OPA1, SCAF8, NHERF2, FBXO46, PCMTD2, ANKRD42, ZNF507, HAUS2, ISLR, LETMD1, CD302, GNLY, MSL2, CCDC180

Column: pcbi.1010761.s009.xlsx-Fib_GEMs-V2255
Genes (16): JDP2, C12orf75, C12orf76, JARID2, DYRK2, PCNX4, VPS41, AP3M2, TAF1C, SLC31A2, IKZF4, CPVL, BAMBI, CIC, JOSD1, CKLF

Column: pcbi.1010761.s009.xlsx-Fib_GEMs-V2256
Genes (17): PRXL2A, CSF3, ASB8, C18orf32, NABP1, NAA25, VPS52, FXYD6, VPS18, RBBP5, USP51, NUP160, MALL, TTL, MAP4K5, OTUD5, PIKFYVE

Column: pcbi.1010761.s009.xlsx-Fib_GEMs-V2257
Genes (19): TMEM182, SEC23IP, UBR5, MIEF1, NIN, ZDHHC21, BMI1, PTAR1, ASCC3, HSPA2, CENPW, PIK3R3, QRICH1, SLC49A3, MYCL, ZNF273, ANKRD35, PGAP3, DNAJB1

Column: pcbi.1010761.s009.xlsx-Fib_GEMs-V2258
Genes (16): TAF8, MON1B, ECD, FAM76B, MMP3, FNDC3B, C1GALT1, H2AC6, PANK4, ZNF654, PDZK1IP1, PTP4A3, MANBA, BOD1L1, WDFY3, WDR89

Column: pcbi.1010761.s009.xlsx-Fib_GEMs-V2259
Genes (16): RABL2B, BACH2, ADAT1, ICE2, ACAD8, KAT2B, PGGT1B, CCDC91, PRR14L, CLEC2D, KLHL26, RBM43, NCOA2, RNF214, SEC16A, NOTCH3

Column: pcbi.1010761.s009.xlsx-Fib_GEMs-V2260
Genes (18): DOP1B, CEP78, COX7A1, CEP250, DNASE1, SP1, TNFRSF12A, ZNF487, BCL2L1, RP9, DPYSL2, MYSM1, NAP1L5, CCP110, PRKAG2, MEPCE, KLF10, HLX

Column: pcbi.1010761.s009.xlsx-Fib_GEMs-V2261
Genes (18): SLC51A, BHLHE40, TRPM7, AMFR, RAB5B, C5AR2, COL18A1, LATS1, NOL10, EXTL3, SRBD1, GPS2, GBA2, PIKFYVE, CRYZL1, RPUSD2, PIBF1, CHSY1

Column: pcbi.1010761.s009.xlsx-Fib_GEMs-V2262
Genes (16): JAG2, MBD3, ZNF700, GMEB2, PIGN, MFSD11, PI4KA, RASD1, FAAP100, ZNF25, JADE1, GK5, GGA3, DUSP10, SHROOM4, RERE

Column: pcbi.1010761.s009.xlsx-Fib_GEMs-V2263
Genes (19): ADCY4, G2E3, CAMKK2, BLOC1S6, ACAP3, NUP98, SLC2A13, ZNF37A, CENPC, SBF2, CNKSR3, RBSN, SLFN12L, FAM219B, DCAKD, PTGR3, KMT2B, LRRC28, DTX3L

Column: pcbi.1010761.s009.xlsx-Fib_GEMs-V2264
Genes (18): COA6, TIPE1, ACADSB, CXCL9, GABARAP, RPP21, PAGE2, ZNF816, MLLT6, GTF2IRD2, NAB1, COX18, KLHL2, PXYLP1, HELQ, TCOF1, EFR3A, SUPT20H

Column: pcbi.1010761.s009.xlsx-Fib_GEMs-V2265
Genes (19): LGALS1, DIS3L2, OTUD1, TCIM, AMFR, TNFRSF11B, ADPRM, TMEM107, LPAR2, CLK2, GTF3C1, AP3S2, ZC3H8, CXCL12, ARRDC2, MED23, EFEMP1, ZNG1E, DCAF5

Column: pcbi.1010761.s009.xlsx-Fib_GEMs-V2266
Genes (18): HSPB1, MBNL3, SFXN5, LMNB1, MAP1B, CDKN2AIP, NUP58, STRN3, IFIT5, MARF1, SYNPO, RAB11FIP2, CDK1, AMDHD2, C18orf32, GTF2H2, INPP4A, ATOSA

Column: pcbi.1010761.s009.xlsx-Fib_GEMs-V2267
Genes (18): VPS45, SIK3, USP9Y, AMN1, RNF214, ACSF3, TMEM192, ACP3, SETD1A, PER1, NNMT, THAP12, BEX5, COL6A1, OSBPL11, MCTP2, SGK1, GJB2

Column: pcbi.1010761.s009.xlsx-Fib_GEMs-V2268
Genes (18): UBR1, DYRK1A, SHC1, NSUN5, ORMDL3, CDK11A, MXD1, CES2, ZNF646, NPL, CAMTA2, PTGIR, UBR3, SETDB2, HPS3, TGFBR1, NSF, SBSN

Column: pcbi.1010761.s009.xlsx-Fib_GEMs-V2269
Genes (17): AGA, LEAP2, CSKMT, POGLUT1, NID1, PPP1R15B, MRPL53, PPIP5K2, SLC8A1, PNPLA6, FAM76A, FKRP, HEXD, ATXN7L2, WWTR1, TBL1X, HBA2

Column: pcbi.1010761.s009.xlsx-Fib_GEMs-V2270
Genes (17): TLE4, PXDN, DYRK1B, KAT8, JMY, ITFG2, ST6GALNAC3, STAC3, NOTCH4, NPL, KIAA0319L, SUN1, CDK13, MMP13, PEX26, ZCCHC10, ZNF665

Column: pcbi.1010761.s009.xlsx-Fib_GEMs-V2271
Genes (17): MCM9, SMARCC2, KLHL15, RAB5B, PPIP5K2, ARK2C, GTPBP2, RCHY1, AP1AR, CDADC1, BST1, GATAD2A, USP11, C9orf72, TOP3B, USP9X, LDLRAP1

Column: pcbi.1010761.s009.xlsx-Fib_GEMs-V2272
Genes (19): SGIP1, HBA2, MCRIP2, NF1, UBE2C, TTF1, GLYR1, BRWD3, CSAD, RANGRF, ZBTB24, IQSEC1, INTS1, TRIOBP, ATP6V0A1, PARP4, SAMD4B, EPHA4, SLC25A42

Column: pcbi.1010761.s009.xlsx-Fib_GEMs-V2273
Genes (18): PEX6, SLCO2A1, AP1G1, AUTS2, HPS1, SLC2A6, PREPL, PRKCD, LCOR, SLC71A2, CCL5, SDC1, ZNF417, CCNT2, INTS4, ZBTB48, NCOA3, CPT1A

Column: pcbi.1010761.s009.xlsx-Fib_GEMs-V2274
Genes (17): TACSTD2, FAM76A, LARP4B, SNIP1, LIPA, HCFC1, L3MBTL4, LY6K, PDGFB, ATF1, FAM53C, ATP11A, SIK3, ZMYM3, MSRB1, MAPDA, SETD7

Column: pcbi.1010761.s009.xlsx-Fib_GEMs-V2275
Genes (15): ZNF570, ECHDC2, KRT7, USP36, RASD1, HTT, ARHGAP24, TRUB1, STMN1, MED26, TPP2, METTL8, SPINK5, NPC1, AGO1

Column: pcbi.1010761.s009.xlsx-Fib_GEMs-V2276
Genes (19): SMARCA2, STAT5B, CBX7, AXIN1, WHAMM, DCP2, DICER1, B3GAT2, ESF1, MFSD11, PREX1, COG3, SPRR2A, KLRG1, PCMTD2, DENND6B, CYSLTR1, LIMD1, CFAP20

Column: pcbi.1010761.s009.xlsx-Fib_GEMs-V2277
Genes (19): USP12, SLC23A2, CCDC32, YLPM1, SERP2, XPO7, TTC38, NEDD1, RND1, MIDN, PSME4, DENND1B, INTS4, ITGB4, PLXND1, E2F3, SS18L1, EPM2AIP1, GSE1

Column: pcbi.1010761.s009.xlsx-Fib_GEMs-V2278
Genes (18): ENPP2, LRBA, MBTPS1, RFX3, HEXD, KLHL28, WDR82, RPA1, SLC25A53, COL6A2, RAMP2, ZNF844, HENMT1, ABCD4, SERPINB9, KIAA2013, CUTC, MIGA2

Column: pcbi.1010761.s009.xlsx-Fib_GEMs-V2279
Genes (16): TCF4, FEM1B, NBPF19, CRIP2, NAA25, ALDOC, RTN1, SDE2, C1orf174, TENT5C, CLN8, CPEB4, ELP2, POLM, ZFP91, ISG15

Column: pcbi.1010761.s009.xlsx-Fib_GEMs-V2280
Genes (18): TMEM229B, CCNT2, ITCH, CPNE8, ZNF516, NXF1, INTS8, ATP6V1B2, ZNF254, DBF4, IVL, EDEM3, HAGHL, DMXL1, ZNF2, LAIR1, RPP21, UQCC5

Column: pcbi.1010761.s009.xlsx-Fib_GEMs-V2281
Genes (17): RAB29, KIF20B, SHLD2, TUBB6, TDRD7, PLEKHA1, IFI44, SLC16A7, DXO, PDK1, TANGO6, CCDC126, TBP, KDM6A, NUDCD3, NFKBIB, LGMN

Column: pcbi.1010761.s009.xlsx-Fib_GEMs-V2282
Genes (18): GRN, KLHL8, TRIB1, SMOC2, UAP1, CYBRD1, IER2, CGRRF1, CP, PPM1M, CBLL1, TMEM87B, ARID1B, RNF103, TRIB2, RASA1, CRLF3, AKTIP

Column: pcbi.1010761.s009.xlsx-Fib_GEMs-V2283
Genes (14): EVI5L, FNDC3A, C12orf60, AKAP11, NR4A3, MALT1, TRRAP, GOLGA8Q, TRMT13, ADNP2, RPS6KB1, ZNF787, FAM193B, PPP1R14A

Column: pcbi.1010761.s009.xlsx-Fib_GEMs-V2284
Genes (18): JUN, MAN2C1, RNF168, ZHX3, CEP85L, SLC7A6OS, MTMR9, PHC1, MLLT11, LGALS3, APOBEC3F, RBM27, CDKN2D, ESCO1, OGG1, RNF157, CUL4A, SETD1A

Column: pcbi.1010761.s009.xlsx-Fib_GEMs-V2285
Genes (17): DDX3Y, PDLIM4, ESCO1, MAGIX, PRKCH, KIAA0319L, GATAD1, PRSS23, D2HGDH, ZNF611, ZNF654, C1orf174, CCDC88A, RMND5A, C2CD2L, AMIGO2, MINDY2

Column: pcbi.1010761.s009.xlsx-Fib_GEMs-V2286
Genes (18): TCAF2, ZNF688, NAPB, FBXO3, DOCK5, TTC7A, MAPKAPK2, CKB, IER5, PDS5B, ZNF568, USPL1, EIF2AK3, PTAFR, NSMAF, ZBTB44, ZNF84, RPRD2

Column: pcbi.1010761.s009.xlsx-Fib_GEMs-V2287
Genes (16): MLKL, HELZ2, IDNK, NPC1, ZNF384, LTN1, ST3GAL2, LTO1, S1PR2, MCM3, PCIF1, PRR7, MAVS, FBXL5, SPAG9, PPP6R3

Column: pcbi.1010761.s009.xlsx-Fib_GEMs-V2288
Genes (19): SMCR8, ZNG1B, NXF1, CSGALNACT1, STX17, MBTPS1, WDR44, HEATR1, ZNF385D, ZBTB2, ZNF800, GNB4, NEXN, GK5, SMOX, FAM25A, U2AF1L4, RXRA, NPRL3

Column: pcbi.1010761.s009.xlsx-Fib_GEMs-V2289
Genes (17): RNF44, BLTP2, MBTPS1, SPIN2B, ATM, AGA, MTHFR, SMARCD3, ZBTB44, JOSD1, CDK5RAP1, ZNF736, KIF13A, PLPP3, PHLDA1, ATXN7, POM121C

Column: pcbi.1010761.s009.xlsx-Fib_GEMs-V2290
Genes (18): TTC32, NR4A3, SMURF2, RASA1, RNF216, RABEP2, YBEY, BRD1, HES4, SAMD9, ZCCHC3, TINAGL1, RAPGEF1, IFI27, RBM47, LRCH3, TMEM106A, CHRNB1

Column: pcbi.1010761.s009.xlsx-Fib_GEMs-V2291
Genes (17): PPIL2, DCP1B, TUG1, N4BP2, MYSM1, STAM2, U2AF1L4, SNRNP48, CDK13, CC2D1A, CSNK2A2, RTP4, SOCS1, MTREX, POU3F1, TMEM267, FASTKD5

Column: pcbi.1010761.s009.xlsx-Fib_GEMs-V2292
Genes (18): INSR, RAD1, LRRC37A2, GBP5, ANO6, PEX26, MALL, ANKRD36C, XPO6, CAMK1, SLC30A7, STAMBPL1, MINDY2, CHD8, TP53I11, NT5C2, R3HDM2, ALG13

Column: pcbi.1010761.s009.xlsx-Fib_GEMs-V2293
Genes (17): REV3L, TRIOBP, STYX, SWT1, TPM2, STX11, MON2, UBXN2A, CRKL, CPSF2, ASB8, ZNF692, DCAF16, RASSF4, PHKG2, POLL, ATP2A3

Column: pcbi.1010761.s009.xlsx-Fib_GEMs-V2294
Genes (19): TMEM41B, SIK3, CUL2, CXCL11, RABEP2, LRRC7, RPL3, MAP3K8, OAS2, PBX4, TUBA1C, ZNF606, OSGIN2, CARNMT1, TP53I11, ZNF121, STN1, UBXN7, PLEKHN1

Column: pcbi.1010761.s009.xlsx-Fib_GEMs-V2295
Genes (15): DHX8, S100A8, JAK2, RAB3GAP1, SLC35E3, MXI1, ANKRD52, SAMD4A, MARK2, PBRM1, DCAKD, KAT6A, AP1AR, PRPF39, ZNF726

Column: pcbi.1010761.s009.xlsx-Fib_GEMs-V2296
Genes (18): CXCL2, ASCC3, CCNY, ZNF677, H2AC20, CLIC3, ZNF430, GPAT4, RPS3A, TENT5A, XPO7, FAM193A, RAD54L2, PYGL, INTS4, SGTB, MOAP1, MXRA5

Column: pcbi.1010761.s009.xlsx-Fib_GEMs-V2297
Genes (16): PHTF1, CXCR2, SNAP47, NAF1, PRIMPOL, OTUD3, IL1R2, KIF3A, SYNE1, MICU2, SRRT, TMEM135, POC1B, MNT, HDDC3, MBD3

Column: pcbi.1010761.s009.xlsx-Fib_GEMs-V2298
Genes (19): ANKRD28, GSR, SNX14, TNPO3, ZDHHC7, RNF138, TUBGCP4, KDM5D, NUP160, TNFRSF12A, LDLR, MBD2, EIF2AK3, EIF4E3, ITGB8, KLHL15, RAB5B, SPON1, ZNF329

Column: pcbi.1010761.s009.xlsx-Fib_GEMs-V2299
Genes (18): STARD3, S100A2, UBE2G2, ING3, DPP8, HEATR1, MOB1B, CENATAC, PDZD8, ACSF3, CAPN12, SYNE3, WDR59, DGCR8, TENT4A, TC2N, CH25H, INPP4A

Column: pcbi.1010761.s009.xlsx-Fib_GEMs-V2300
Genes (16): RORA, MAST4, SUZ12, ZNF426, ADAMTS9, DAPK1, ARPIN, XAB2, IKZF2, ARL17A, NUDCD3, TECPR1, DCTN4, MPP1, PI4KB, B4GALT1

Column: pcbi.1010761.s009.xlsx-Fib_GEMs-V2301
Genes (18): ATXN7L1, LIN7A, SETD7, PLEKHO2, JADE2, LMBR1L, RXRB, SOX4, LYRM7, ACER3, IL10, MXI1, VPS13D, HYCC2, CCDC88A, TOP3A, SGIP1, KIN

Column: pcbi.1010761.s009.xlsx-Fib_GEMs-V2302
Genes (16): NMB, USP36, ULK3, FAM199X, SMCR8, RNF214, HMBOX1, ZNF419, MEGF9, GAPVD1, JADE2, FYCO1, KMT5B, ZNF148, SGK1, ARMCX5

Column: pcbi.1010761.s009.xlsx-Fib_GEMs-V2303
Genes (17): GEMIN7, WASHC2C, BANP, ISLR, XRRA1, WDR37, KIF22, ZNF354B, TMX3, ADH7, XPO1, KANSL2, RNF41, KAT6B, LGMN, SLC51A, CPM

Column: pcbi.1010761.s009.xlsx-Fib_GEMs-V2304
Genes (19): NCAM1, ALS2, PHF2, BLOC1S6, OSBPL5, ZNF141, AP1AR, ZNF394, INTS4, KCTD18, TIFA, PIF1, GATD3, FN1, CDK19, LINS1, ATAD2B, KLHL15, RFNG

Column: pcbi.1010761.s009.xlsx-Fib_GEMs-V2305
Genes (18): HARBI1, GPS2, AQR, PI4KB, FBXO3, THAP1, SUPV3L1, AK9, ANKRD27, KANSL1, SPATA20, TPK1, LPCAT4, GNA13, SLC15A4, NOL4L, SMAD4, KRI1

Column: pcbi.1010761.s009.xlsx-Fib_GEMs-V2306
Genes (17): SUCO, PTPN12, PLCB2, RFLNB, UBR4, MYO1F, ADAMTS5, ASRGL1, SLC9A9, ABHD18, TMTC1, USP9X, ANKDD1A, BCL9L, PMP22, PHF3, TSPYL4

Column: pcbi.1010761.s009.xlsx-Fib_GEMs-V2307
Genes (15): COG5, SBNO1, IFI27, UFL1, SNAPC1, CEBPD, TTL, SHC1, CCDC97, MTHFR, RFLNB, UBR2, MMP25, ZNF562, TSLIG3C

Column: pcbi.1010761.s009.xlsx-Fib_GEMs-V2308
Genes (18): PITPNM1, CPNE2, HDAC4, SLC35A1, PKIG, TXN, MMP2, RNASEK, H2BC11, ZNF793, SFXN3, BIRC3, MANBA, PI4KA, MIGA2, OAS3, SEPSECS, CXCL14

Column: pcbi.1010761.s009.xlsx-Fib_GEMs-V2309
Genes (16): ZNF689, MMP7, JMY, SLC8B1, CTSD, STX11, ZNF506, SNCA, TAF1, ATXN7L2, AXL, ARRDC2, RANBP6, GPR65, EPS15L1, AP1S2

Column: pcbi.1010761.s009.xlsx-Fib_GEMs-V2310
Genes (18): ZNF333, TRPS1, SERINC5, DIS3, TMEM131L, TSPYL4, ZNF227, MAML1, SULT1A3, GOLGA8B, TMLHE, PRKRIP1, FBXL20, TARS3, DIDO1, ASF1A, RIC1, POLK

Column: pcbi.1010761.s009.xlsx-Fib_GEMs-V2311
Genes (17): HCFC1, ZXDC, TUT7, TMEM33, CBR4, HACD4, SUPT3H, AARSD1, EID2B, DYNLL2, SUPV3L1, POU2F2, RCBTB2, MEI1, HSP90AA1, SLC35A1, ZNF785

Column: pcbi.1010761.s009.xlsx-Fib_GEMs-V2312
Genes (17): ATP13A3, CENATAC, ZNF502, PPP1R9B, MAPRE2, EXOSC6, PAPOLG, GTF2H2C, SLC35E1, RSAD2, AKAP10, AMPD2, SFRP4, AGO3, SLC7A6OS, SERAC1, AFTPH

Column: pcbi.1010761.s009.xlsx-Fib_GEMs-V2313
Genes (18): HIF1AN, NPLOC4, NR5A2, ZNF567, FEM1C, USF3, GTPBP2, SMCHD1, SVIL, DENND6A, KRIT1, GOLGA8A, SSBP3, TK2, HELZ, UCN, CLDN11, NATD1

Column: pcbi.1010761.s009.xlsx-Fib_GEMs-V2314
Genes (19): TBC1D10B, RANBP6, CDC42EP3, YY1AP1, PDGFRA, CC2D1A, MGP, RGS3, RUNX3, MED14, CDK6, OTUD1, MYBL1, SP2, LPAR2, SETD6, DCUN1D1, TSPOAP1, USP12

Column: pcbi.1010761.s009.xlsx-Fib_GEMs-V2315
Genes (19): CNBD2, CP, TNF, BRD9, PUM1, MAP3K11, JARID2, RAB3GAP2, AVL9, RBM33, CDKN2AIP, STRBP, BOLA2B, SDR39U1, METTL15, BCL2L11, ZNF510, THAP2, ESAM

Column: pcbi.1010761.s009.xlsx-Fib_GEMs-V2316
Genes (17): S100A13, PEX39, ZNF26, RPS3, PIK3R3, NUFIP2, C5orf22, JAZF1, VWF, ELP2, PCBP3, APAF1, NMB, G0S2, ZNF74, B3GALT4, RMND5A

Column: pcbi.1010761.s009.xlsx-Fib_GEMs-V2317
Genes (17): AP1AR, SF3B3, TREM1, TAS2R14, HIPK2, MCM3AP, FRYL, NMB, NOTCH4, COQ10A, XPC, IKZF5, TNFSF12, DEGS2, ZNF410, ATXN1, YTHDC2

Column: pcbi.1010761.s009.xlsx-Fib_GEMs-V2318
Genes (16): EIF2AK3, CDK11A, USP25, ZNF790, MTMR9, HOPX, TMEM181, ARID2, MYO6, MAN2A1, FOS, STX17, SPATA6, ZBTB18, CYB561D1, DSP

Column: pcbi.1010761.s009.xlsx-Fib_GEMs-V2319
Genes (17): TRIM39, ZNF28, AP3M2, MT1X, MAP2K4, ANKRD49, LY6D, NCF4, EIF2AK3, LIG4, LLGL2, RBM41, S100A14, AP2B1, LYRM1, BLOC1S3, ATAD2B

Column: pcbi.1010761.s009.xlsx-Fib_GEMs-V2320
Genes (17): UNKL, MADD, CRIM1, ALPL, CYSLTR1, AARSD1, RBM41, PRPF3, TMEM116, RAP2C, MTHFSD, LMBR1L, UMAD1, TNRC6C, RXRB, RETREG3, MX2

Column: pcbi.1010761.s009.xlsx-Fib_GEMs-V2321
Genes (17): SMG6, UBR2, GAS1, FILIP1L, ZNF211, NPRL3, NADSYN1, STRADB, SSBP3, FBXW7, PREPL, RNF111, C18orf32, IREB2, ZNF484, RBM22, CTDSPL2

Column: pcbi.1010761.s009.xlsx-Fib_GEMs-V2322
Genes (18): TMEM116, HERC6, RFX5, ZNF281, KDM4B, RNF38, ACLY, BCAT1, ZBTB10, RABL2B, DHX40, DZIP3, CD248, TUBA1B, DCTN4, TCF20, ATP11B, P2RY11

Column: pcbi.1010761.s009.xlsx-Fib_GEMs-V2323
Genes (19): GALNT6, GRIPAP1, MAP1LC3B2, RNF168, CSF1R, AGO1, VPS13D, ARL5B, ZNF273, WWP1, RAB11FIP4, PDP1, NCKAP5L, GAB3, THEM4, RASA3, TNRC18, CD81, TBC1D5

Column: pcbi.1010761.s009.xlsx-Fib_GEMs-V2324
Genes (17): HACD4, SNX18, RUFY1, ITPKB, ADCY7, STAM, CNOT11, OGT, SERPINB5, MAP4K4, H2AZ1, JAK2, YJU2B, NIN, HBB, TLR4, CPNE2

Column: pcbi.1010761.s009.xlsx-Fib_GEMs-V2325
Genes (18): DLC1, DENND1A, COL4A1, EML2, POLI, IGF1, SACM1L, PRR14L, STXBP2, AGMAT, LMBR1L, APC, ARK2C, PPP6R2, CLDN1, TMOD2, FBXO44, PHACTR4

Column: pcbi.1010761.s009.xlsx-Fib_GEMs-V2326
Genes (16): XIAP, KIAA0040, ZNF184, NCOA3, NTHL1, ABCC1, UBE4B, CCL19, TMEM168, TRMO, EHBP1L1, XPO7, TRIM13, NUDCD3, APOOL, TACC3

Column: pcbi.1010761.s009.xlsx-Fib_GEMs-V2327
Genes (16): RNF103, NFKBIA, ASPM, STXBP5, TCEAL9, SLC5A3, SRGAP2C, SLC25A26, EFR3A, DIRAS3, AGER, DENND1B, ZBTB40, KDM4C, SOAT1, IFITM1

Column: pcbi.1010761.s009.xlsx-Fib_GEMs-V2328
Genes (16): FEM1C, PIK3CB, DTX3, MBD3, KMT2D, SLC25A44, UBR5, CCDC28A, CAMKK2, MAN2A2, OXR1, DHRS1, PRR14L, KLHL21, TMUB2, CSTB

Column: pcbi.1010761.s009.xlsx-Fib_GEMs-V2329
Genes (19): EGLN1, MYL5, CEACAM6, ULK1, DCAF15, CCDC126, MSL2, ZMYND8, SYNC, CMPK2, HSP90AA1, BCL2L14, FBXO31, MTSS1, SETD1A, LYRM7, NPPC, MAVS, HMG20A

Column: pcbi.1010761.s009.xlsx-Fib_GEMs-V2330
Genes (17): NECAP1, ZC3H4, FZD10, OLFML2A, WDFY3, PRKX, EPS15L1, WWP2, SMG7, RNASEK, BCL9L, MED13, AGAP6, CBR4, UHRF2, METTL16, ITGA10

Column: pcbi.1010761.s009.xlsx-Fib_GEMs-V2331
Genes (16): BTN2A1, JADE2, ST3GAL5, SMAD5, ARHGAP35, NAA16, ABHD5, PLEKHM1, FBXO9, ARID1B, ZNF74, FAM8A1, FRAT2, UQCC5, GEM, SLC7A6

Column: pcbi.1010761.s009.xlsx-Fib_GEMs-V2332
Genes (16): FCF1, ACOX1, ZDHHC1, MAP3K3, LYVE1, FKRP, CAMK1, FRMD8, C1QTNF3, WIPF2, RAB21, SAP30, TNFSF10, SLC35A3, ZNF345, RUFY2

Column: pcbi.1010761.s009.xlsx-Fib_GEMs-V2333
Genes (16): CXCL11, CCNT2, JUNB, PRKD3, SAP25, AP1AR, NAB1, ITGA5, BLTP3B, ADARB1, TOB2, CCL3, CDK1, TMEM131, GIMAP8, DDX3Y

Column: pcbi.1010761.s009.xlsx-Fib_GEMs-V2334
Genes (16): RHCG, PHF3, SH2D3A, SERAC1, ARIH1, PRMT7, ZNF507, UBA1, PAQR7, NSMAF, GPS2, CRLF3, TRMT2B, SPAST, ZBTB26, FAM53B

Column: pcbi.1010761.s009.xlsx-Fib_GEMs-V2335
Genes (18): ATP1B3, GTPBP10, ARAP1, INO80B, TNKS, WDR6, TBL1X, ZNF91, PRCD, BLTP3A, POLR2A, MARCKS, SPNS2, ARRDC4, PIAS3, PNPLA6, DDX60, SLC38A7

Column: pcbi.1010761.s009.xlsx-Fib_GEMs-V2336
Genes (17): ASB7, CALCOCO1, TASOR2, NUDT16, AGPAT3, SERPINE1, FEM1A, ANKRD36B, ADGRF1, GNB5, TLE3, ZNF287, CACNB1, PSPC1, CCDC186, ING3, OXR1

Column: pcbi.1010761.s009.xlsx-Fib_GEMs-V2337
Genes (16): ANKH, ZFYVE28, GIGYF1, ARMH1, PTPRS, BICC1, TNRC18, DERL3, LEAP2, HDIP1, CSGALNACT1, CCDC28A, CALHM2, NAIP, CDH11, SPRR3

Column: pcbi.1010761.s009.xlsx-Fib_GEMs-V2338
Genes (15): CSKMT, MIEF1, DYRK2, C1orf21, SLX1A, PKN2, TLE4, TOR4A, PDPK1, MLKL, HSPB1, BRD1, ARHGAP1, PARP12, RAMP1

Column: pcbi.1010761.s009.xlsx-Fib_GEMs-V2339
Genes (17): NFAT5, CCL21, SLC17A5, CIPC, RNGTT, CD101, ZBTB10, TLE4, RBM12B, C11orf71, TRIOBP, NABP1, TNPO3, PRKACA, INTS1, FRYL, CFAP20

Column: pcbi.1010761.s009.xlsx-Fib_GEMs-V2340
Genes (16): MARK2, GMEB1, GNPAT, SLCO4A1, KLHL21, RAB29, PROX1, CCAR2, ZNF692, ABCC10, RAB12, CAVIN3, AKAP11, CCNT2, TMCC1, RPS6KB1

Column: pcbi.1010761.s009.xlsx-Fib_GEMs-V2341
Genes (18): PYGO2, GAS6, BBS9, THAP5, SETD4, EGR3, ECD, SLC16A10, PAXBP1, SMARCA2, PDZK1IP1, IGF2, ZNF77, ALS2, ZDHHC21, SLC25A44, RALGDS, AK9

Column: pcbi.1010761.s009.xlsx-Fib_GEMs-V2342
Genes (17): PDPK1, CREB3L2, COG5, KRT81, RNF214, TAB2, SUN1, RHOB, RNF38, ZCCHC24, CASP2, KIAA0232, ZNF821, PPP1R3B, SPARC, CPM, DNMT3A

Column: pcbi.1010761.s009.xlsx-Fib_GEMs-V2343
Genes (17): EML3, KBTBD8, SNN, LRP3, THEM4, TTC7A, PRSS23, TUBB6, TK2, SHLD1, ACBD4, ARNT, MLXIP, KRT5, NUP214, AFAP1L2, GCNT2

Column: pcbi.1010761.s009.xlsx-Fib_GEMs-V2344
Genes (18): METTL8, VPS37B, P2RX7, NPC1, SMARCC2, SBNO2, C3orf62, LRRC8C, HUS1, LIMK1, MTMR9, AHR, APMAP, KICS2, MEF2A, IKZF5, ZNF699, REC8

Column: pcbi.1010761.s009.xlsx-Fib_GEMs-V2345
Genes (18): FHIP2A, COL6A1, IDNK, XPNPEP3, ATP9B, FOXP4, FAM111A, ATP13A2, ZMIZ1, PLXDC2, HIPK1, PSAP, CRCP, REXO1, MAN1A1, AFTPH, ZNF548, PITPNM1

Column: pcbi.1010761.s009.xlsx-Fib_GEMs-V2346
Genes (18): PTGER2, TP53INP2, CRTC3, DHX30, SRGAP2, USP20, KLHL20, ENGASE, ZNF736, AGGF1, SIN3A, TNKS, TMX3, LY96, RPGR, ZNF701, MYO1F, MPP1

Column: pcbi.1010761.s009.xlsx-Fib_GEMs-V2347
Genes (18): SPATA20, OTUD7B, CRKL, PDS5A, ZNF224, RBM48, OTULIN, DRC8, F8A3, BRAF, CSTF2T, NQO1, CHSY1, TMEM167B, ETV3, IL23A, CEMIP2, ANAPC1

Column: pcbi.1010761.s009.xlsx-Fib_GEMs-V2348
Genes (16): ZNF267, CD55, ASB1, SUPV3L1, CWF19L1, EMSY, TENT5C, CTDP1, RIPK2, ZNF577, SYNJ2BP, SEMA4F, TRIM73, STAMBPL1, FN1, BEST1

Column: pcbi.1010761.s009.xlsx-Fib_GEMs-V2349
Genes (18): TRIM21, ARMCX3, ZNF865, NEO1, DNAH1, VPS13D, KBTBD3, ZDHHC20, ANKAR, NPTN, FKRP, CREB1, GJA1, TAB3, PLK2, ESCO1, SHTN1, HK2

Column: pcbi.1010761.s009.xlsx-Fib_GEMs-V2350
Genes (17): BORCS6, CEP135, AHI1, IGFBP3, DHX8, TACSTD2, EFEMP1, TOB1, SERPINB3, CD19, HGF, TIMP1, PSMA6, CMTR2, RIN3, ZMYND8, AFF1

Column: pcbi.1010761.s009.xlsx-Fib_GEMs-V2351
Genes (18): RANBP10, ERMAP, ZNF587, DTX3L, IRAG1, CCAR2, NOTCH4, LCORL, XYLT1, PTGDR, PRRX1, RASSF6, DPYSL2, FLOT2, INTS6L, USP12, DCTN4, MYL5

Column: pcbi.1010761.s009.xlsx-Fib_GEMs-V2352
Genes (17): TRIQK, ACKR1, ZNF280D, NR2F1, LIX1L, FAM199X, NRL, CRYZL1, STK32C, MT2A, SC5D, RNF169, POLD4, MLLT10, PRDM8, GMPR, MOSPD2

Column: pcbi.1010761.s009.xlsx-Fib_GEMs-V2353
Genes (16): NEXN, SMAD5, DUSP23, GAPT, AGGF1, PID1, EPAS1, DOCK11, TCN2, JOSD1, STXBP6, U2AF1L4, ZNF155, DCLRE1C, PIGN, SQLE

Column: pcbi.1010761.s009.xlsx-Fib_GEMs-V2354
Genes (16): ETV6, AP3M1, ZFP90, USP33, ATP2B4, BEX5, PGAP3, NCKAP5L, H6PD, KRABD2, ZBTB41, NEK4, SESN1, NPW, BRPF3, PTAR1

Column: pcbi.1010761.s009.xlsx-Fib_GEMs-V2355
Genes (19): CCL20, SKI, INO80D, RESF1, B4GALT1, C6orf136, HOXB3, ZNF121, ANKZF1, CAMKK2, PLAU, NUFIP2, ZSWIM8, GOLGA8B, GEM, ENTPD4, APOC1, ENG, ATXN1L

Column: pcbi.1010761.s009.xlsx-Fib_GEMs-V2356
Genes (16): TTF1, RFESD, NCBP3, ZSWIM9, NUMA1, ETV6, TIMP1, JUNB, TGFB3, FBXL20, MCPH1, RUBCNL, FBXL4, DBF4, CYB5R1, UBE2W

Column: pcbi.1010761.s009.xlsx-Fib_GEMs-V2357
Genes (17): AP3S2, CREBBP, YTHDF3, FBXL4, GPX2, TAB2, ADAMTS10, PIM2, SLC38A12, GDAP2, STAU2, VCAM1, ZMYM3, ZCCHC2, BDKRB2, IGFLR1, CNEP1R1

Column: pcbi.1010761.s009.xlsx-Fib_GEMs-V2358
Genes (17): KRIT1, P4HA1, TMPRSS11A, C5AR2, CNFN, SMAGP, CXorf38, MRNIP, VPS33B, SERTAD2, INAFM1, TSC1, TAF1, LGALS8, EID3, EPHA1, VPS36

Column: pcbi.1010761.s009.xlsx-Fib_GEMs-V2359
Genes (18): SLAMF9, RIC8B, GAK, STAM2, SLC24A1, PLK1, TSPAN32, COL15A1, MTERF2, CATSPER1, ETV3, NCOA2, FLCN, BRD1, ZNF766, ZNF267, RAB27A, ZSCAN5A

Column: pcbi.1010761.s009.xlsx-Fib_GEMs-V2360
Genes (18): ENPP4, RNF141, TFCP2, TCF4, UNKL, PGAP6, RC3H1, BTN3A1, KLHL36, UGGT1, SAMD9, PID1, ZNF668, LTO1, TIMP1, EXOC1, XPA, UBR4

Column: pcbi.1010761.s009.xlsx-Fib_GEMs-V2361
Genes (17): CENPB, RAD9A, CREM, LYN, NECAP1, GMCL1, CCNK, SUCO, RBM27, MAPRE2, PPP1R15B, LRRC14, URI1, IFI44L, FHIP1B, PHF6, PIK3C2B

Column: pcbi.1010761.s009.xlsx-Fib_GEMs-V2362
Genes (17): CITED2, SLC9A6, CSTB, IRF4, ZBTB16, TLK1, SIPA1L1, RABL2A, AGL, SIRT1, USP35, TDO2, ZCCHC8, LRRK2, MRTFB, COG8, SUPT20H

Column: pcbi.1010761.s009.xlsx-Fib_GEMs-V2363
Genes (18): GAN, LTB4R, UGGT1, TRAFD1, FAR2, EPB41L3, ESYT2, CUL5, TNNT1, AQP9, ZNF383, NSF, CDC42EP3, ZNG1B, PITPNM1, C1orf54, CEACAM21, SMCHD1

Column: pcbi.1010761.s009.xlsx-Fib_GEMs-V2364
Genes (18): PARP8, ZDHHC21, GMCL1, TLE3, FCF1, JMY, NAP1L3, H4C5, MICAL2, ADAMTS6, UBR2, LOXL2, MIDEAS, PIGA, CFP, ZBTB44, FES, ZNF296

Column: pcbi.1010761.s009.xlsx-Fib_GEMs-V2365
Genes (17): GAPDH, NUP214, ZNF350, CDADC1, PFKFB3, GPBAR1, ZNF680, AGO2, NSUN5, DCAF16, NADSYN1, LAMP5, TLR4, RGS2, FAM217B, CNPPD1, ACOX1

Column: pcbi.1010761.s009.xlsx-Fib_GEMs-V2366
Genes (16): TRMT10B, STAM2, NEK4, SNX30, PRR5L, SF3A2, USP36, COG5, ARIH2, ZMIZ1, PARP8, DHX38, TBC1D10B, DUOX1, HSPBAP1, SLC26A2

Column: pcbi.1010761.s009.xlsx-Fib_GEMs-V2367
Genes (18): SYNJ2BP, RPRD2, CXCL8, CA5B, SLC38A10, KLHL21, PLXDC2, POLM, LCN2, RIC8B, COLGALT2, UBXN11, MIIP, TP53INP2, GCC1, NCK2, MAML1, MSH3

Column: pcbi.1010761.s009.xlsx-Fib_GEMs-V2368
Genes (17): SUPV3L1, PIK3C3, ZNF569, STAU2, ADAM17, TMTC1, CHD3, FASTKD5, LATS1, GSK3B, FXYD3, CNOT4, MAML3, NBPF12, PLXNC1, PIKFYVE, KDM2A

Column: pcbi.1010761.s009.xlsx-Fib_GEMs-V2369
Genes (18): AP4S1, PARP6, ARPIN, MTERF1, NIPAL3, SLC49A3, ZNF222, SETD7, PRPF39, IRGQ, CAPRIN2, KCNE1, MTF1, BEST1, RPP21, RNF125, ZBTB14, SEC24B

Column: pcbi.1010761.s009.xlsx-Fib_GEMs-V2370
Genes (18): PCNX1, CGRRF1, RC3H2, IDE, BLTP3B, RNF4, KLHL3, COL6A3, GTSF1, STX11, VAMP4, SPON1, SRBD1, CUL4B, IL11RA, CXCL8, MBOAT7, CDH11

Column: pcbi.1010761.s009.xlsx-Fib_GEMs-V2371
Genes (19): CLDN1, TRIP12, SMG6, IGFBP3, TNFSF12, AKAP8L, PCIF1, ETV3, PARP10, CD300C, GCLM, KRT78, BMI1, TAF3, DES, CHCHD6, PIK3CA, MTMR4, TLNRD1

Column: pcbi.1010761.s009.xlsx-Fib_GEMs-V2372
Genes (19): LIPE, PGPEP1, C1orf56, PRKAB2, P2RY14, IPO8, MIGA1, JAZF1, COL15A1, PCNX4, LMNA, TOPORS, AKTIP, CLDN1, ETV7, LIMS2, KLHL8, CMTR2, CREBZF

Column: pcbi.1010761.s009.xlsx-Fib_GEMs-V2373
Genes (16): AP4B1, CTDP1, EGR3, GEMIN7, TFCP2, TNFRSF10D, EXTL3, C1GALT1, UBE4B, GDAP2, PF4, DGKQ, HIP1, HTRA1, EPHX2, SYNE1

Column: pcbi.1010761.s009.xlsx-Fib_GEMs-V2374
Genes (16): SPOPL, ARHGEF11, AGAP9, WDSUB1, RBM43, POLR2M, MED16, RGP1, TIPE1, CD93, NFATC2IP, UAP1, COL3A1, NCF2, PNPT1, NAGA

Column: pcbi.1010761.s009.xlsx-Fib_GEMs-V2375
Genes (17): SDR16C5, HIC2, KRT18, MAP2K7, RLN2, HEXIM1, JUP, ZNF785, MAP3K10, PCYT2, POGZ, COG3, SRGAP2, SPHK1, CBX4, LRIF1, PTBP2

Column: pcbi.1010761.s009.xlsx-Fib_GEMs-V2376
Genes (18): TLR5, MICA, ZNF628, ZNF329, PPP4R3B, HERC4, VAV3, ZNF274, ESCO1, KBTBD2, ATP13A3, LCAT, DGKE, HDAC4, SNRNP48, MPZL3, PEX26, FCGR2A

Column: pcbi.1010761.s009.xlsx-Fib_GEMs-V2377
Genes (14): WRN, ZNF316, RFNG, STXBP2, WDR48, CABIN1, TMX3, FHIP2A, EBLN2, CLDN7, GRHL1, OTULINL, TRAPPC10, ACSS2

Column: pcbi.1010761.s009.xlsx-Fib_GEMs-V2378
Genes (17): ZNF439, TNPO3, UBXN7, ANKRD52, CBLL1, ZNF217, FBXO48, ARK2N, LYSMD3, ABHD2, MBD5, RRP12, CRYAB, NPC1, DNAAF2, MBOAT7, IRF2BPL

Column: pcbi.1010761.s009.xlsx-Fib_GEMs-V2379
Genes (15): SHLD2, STK24, NUFIP2, INTS15, FSTL1, LYPD3, BCAM, SEC16A, DCAF16, NFKBIB, SCN3B, AP5M1, IQCB1, ZNF25, GBP1

Column: pcbi.1010761.s009.xlsx-Fib_GEMs-V2380
Genes (18): C1R, ZNF317, EPM2AIP1, VCPKMT, PTHLH, AFTPH, UBE4B, ZNF320, ASGR1, FEM1A, CYB5R1, ZNF569, MS4A7, FAM13A, ZNF124, DENND2C, SDR39U1, SLC36A4

Column: pcbi.1010761.s009.xlsx-Fib_GEMs-V2381
Genes (16): VPS13B, ASXL1, NMT2, ATG16L2, USP25, MTA2, NR1D2, GNL3L, DUSP6, IRF8, LSR, GBA2, CDK13, MGST1, TRMO, APOD

Column: pcbi.1010761.s009.xlsx-Fib_GEMs-V2382
Genes (19): KLK1, OTUD7A, STXBP3, ZNF626, PRKCE, SEZ6, SPRR2D, ARID3A, TTLL4, ICA1L, GPAT4, UACA, AUTS2, PITPNC1, PATJ, CEP78, SBF2, OBI1, ZNF224

Column: pcbi.1010761.s009.xlsx-Fib_GEMs-V2383
Genes (18): ELL, METTL8, KIF21B, REXO1, LEF1, ATMIN, WRN, MEPCE, HGS, SPARC, NADK, PIK3C3, SLC35A1, FHOD1, SOS1, NSMAF, KRT75, ZNF431

Column: pcbi.1010761.s009.xlsx-Fib_GEMs-V2384
Genes (17): RNF170, TRMT6, ULK3, IRAK1, ZNF121, PDPK1, MGLL, AGGF1, INPP5K, PTGDR, HAUS2, BRICD5, ANKRD13A, APOL1, TBP, EXTL3, AQP3

Column: pcbi.1010761.s009.xlsx-Fib_GEMs-V2385
Genes (16): RTP4, CGAS, MAP3K3, ZGLP1, USP33, PCNX1, SLC38A9, CLASRP, ASTE1, AP3S2, NR4A2, GNS, ANAPC1, WASHC1, MAP1LC3B2, DAPL1

Column: pcbi.1010761.s009.xlsx-Fib_GEMs-V2386
Genes (17): SSX2IP, MYC, RNF214, ZXDC, GTPBP1, PRKCA, MSC, BLTP2, RRAGB, ZNF277, VCPIP1, NPRL3, POLR3E, IRAK1, RPRD1A, GPR155, EXOC8

Column: pcbi.1010761.s009.xlsx-Fib_GEMs-V2387
Genes (16): ZNF410, AKNA, CLCN6, FBXO21, ZRANB1, NEIL1, NPTN, PUM1, ENC1, RIC8B, POSTN, RLF, WFDC2, CLN8, COL9A3, TEPSIN

Column: pcbi.1010761.s009.xlsx-Fib_GEMs-V2388
Genes (18): SKIC2, PUS10, PAPOLG, HSDL1, MYD88, BKGD, LGMN, BACH2, LRBA, DOK3, SPAST, FBXO38, SRGAP2B, HELB, SIN3B, ACSL1, SNTB1, BAHD1

Column: pcbi.1010761.s009.xlsx-Fib_GEMs-V2389
Genes (18): CCDC57, ITGA5, C1R, SPSB2, FAM219B, MCM9, ZFP14, FBRSL1, SAP30, PEX26, FUT4, HECA, ARMH3, ATF5, NINJ2, DSE, H1-4, TIE1

Column: pcbi.1010761.s009.xlsx-Fib_GEMs-V2390
Genes (18): KDM5C, TTC12, CASC3, C6orf132, FRAT2, MUCL1, ACER3, USP35, PPM1D, PLAGL2, TRIM41, ARID2, DLC1, NPIPB5, PCID2, SERPINH1, GAN, PLCL2

Column: pcbi.1010761.s009.xlsx-Fib_GEMs-V2391
Genes (18): CCL21, ALG6, GADD45A, ADTRP, TUBGCP4, MAP7D3, CAPN7, WNT10A, ERGIC1, ADCK1, SIN3B, ARL8A, PRRX1, RBM22, MMD, NUAK1, C2orf68, CXorf38

Column: pcbi.1010761.s009.xlsx-Fib_GEMs-V2392
Genes (16): THRA, IGFBP3, GRIPAP1, ERCC6L2, CXCL16, GATAD2A, KIF1B, RPS6KA5, SETDB1, LYSMD3, CDKN2D, AARSD1, TDP1, SNCA, STK38, DNAAF2

Column: pcbi.1010761.s009.xlsx-Fib_GEMs-V2393
Genes (15): LRRC8D, POLI, GRB10, LIG4, DENND4A, OPA1, MMRN1, FHIP1B, PCNA, SERPINB2, CSNK2A2, NCAM1, PRMT2IP, IKBKB, SP3

Column: pcbi.1010761.s009.xlsx-Fib_GEMs-V2394
Genes (17): ENPP4, ZBED5, SLC45A3, ZNF350, AP1S3, FASTKD5, UMAD1, NUFIP2, DSP, ZNF33A, H2AC25, NUP50, TMEM33, LTN1, LHFPL6, ENO3, RUNX1

Column: pcbi.1010761.s009.xlsx-Fib_GEMs-V2395
Genes (17): ZBTB4, CNOT8, ULK1, ZNF814, DSE, ZNF432, KLHL12, NBPF20, ENTPD4, PFKFB4, ASPN, CC2D1A, L3MBTL3, C21orf91, RNF113A, ANKRD42, IL13RA1

Column: pcbi.1010761.s009.xlsx-Fib_GEMs-V2396
Genes (18): POLG, EPB41L3, SLC2A13, CEP170, PIBF1, PCLAF, PTCH1, PLXNB2, F8A1, ASS1, PDE12, SLC38A7, THBS2, KCNK6, MORN3, SPRR2E, IRAK1, HSPB8

Column: pcbi.1010761.s009.xlsx-Fib_GEMs-V2397
Genes (17): CNKSR3, DAPK2, SERF1A, CAMK1, CARS2, PHC2, CRIM1, PI4KA, SLC18B1, ZNF431, MRNIP, OPA1, SLC22A15, ST3GAL2, EP300, HAUS3, DDIT4

Column: pcbi.1010761.s009.xlsx-Fib_GEMs-V2398
Genes (19): PECR, STRIP1, FBLN2, NFE2L3, HIPK1, ALPL, SLC38A12, PASK, BICD1, STIM2, PPP4R3B, CHD8, SPOP, ARMC7, ETFDH, TLE4, PRICKLE4, IFIT5, RPS6KA4
